Paper: PMC8616442
Gene lists read by software from the paper's tables and supplementary files (Rummagene). Names were converted to human gene symbols, whatever the organism studied; row order is not kept.

Column: cells-10-02959.nxml--Markers
Genes (8): CD14, CD163, CD68, CD86, CX3CR1, MRC1, THBS1, TREM2
